Gene lists read by software from the paper's tables and supplementary files (Rummagene). Names were converted to human gene symbols, whatever the organism studied; row order is not kept.

Genes (29): COL11A1, SAA2, TIMD4, IGH, CXCL13, FNDC1, IL1RN, PIM2, MS4A1, CXCL5, CR2, P2RX5, CEMIP, FDCSP, ISG20, CD79A, CXCL3, HMOX1, LPL, IGLL5, CCL18, TREM1, SLC7A5, POU2AF1, LEP, MZB1, FCRL5, MARCO, ADIPOQ
Column: jcdd-06-00038.nxml--Gene_Symbol
Caption: proper selection. This prioritized list was rank ordered based on the z-score values. In **Table 5**  List of top 30 upstream regulators (AAA gene list, part 2), predicted to be significantly different between AAA and AOD (z-score => 2.0; p < 0.01). FC; fold change of these genes in the data set. Target molecules from the data set are depicted on which upstream regulator prediction is basedIL1BCEBPAIL6IL18IRF7TLR2CEBPBCCL5OSMXBP1SELPLGSTAT4CD2CD44TYROBPPOU2AF1TREM1PLAUETS1NFATC2VEGFAMAP3K1C5AR1IL6RIL17RAPLAURCD14ICAM1SAMSN1NAMPT

Genes (10): MS4A1, SLC7A5, ADIPOQ, LEP, FDCSP, COL11A1, MZB1, SAA2, CXCL13, POU2AF1
Column: jcdd-06-00038.nxml--Gene

Paper: PMC6955744
